Paper: PMC11515938
Gene lists read by software from the paper's tables and supplementary files (Rummagene). Names were converted to human gene symbols, whatever the organism studied; row order is not kept.

Column: SC-015-D4SC05080K-s001.pdf-2-S10
Genes (8): RPS17, RPS18, RPS16, RPS15, RPS21, RPS13, RPS19, RPS20
